Paper: PMC9358875
Gene lists read by software from the paper's tables and supplementary files (Rummagene). Names were converted to human gene symbols, whatever the organism studied; row order is not kept.

Column: 13098_2022_Article_884.nxml--Gene_Name; 13098_2022_884_MOESM1_ESM.xlsx-Table_S5-GeneName
Caption: the expression values of genes. The results were shown in Fig. 6 and Table **5**  Mutant genes and differentially expressed genes in D-T2DM patientsENSG00000107736ENSG00000089280ENSG00000178075ENSG00000160789ENSG00000184154ENSG00000168878ENSG00000019102ENSG00000126215
Genes (6): TAS1R3 ACAP3 CPTP SCNN1D AURKAIP1 AGRN

Column: 13098_2022_Article_884.nxml--GeneName
Genes (6): PARP1 DBT IGFN1 CDH23 TTC22 NT5DC4

Column: 13098_2022_Article_884.nxml--Gene_name
Genes (8): SFTPB LMNA CDH23 GRAMD1C FUS VSIG2 XRCC3 LRTOMT

Column: 13098_2022_Article_884.nxml--Corresponding_transcript_name
Genes (8): SFTPB CDH23 VSIG2 LMNA FUS GRAMD1C LRRC51 XRCC3
